Paper: PMC12826188
Gene lists read by software from the paper's tables and supplementary files (Rummagene). Names were converted to human gene symbols, whatever the organism studied; row order is not kept.

Column: medi-105-e47161.nxml-Table_2-Unnamed_0
Genes (5): PSMD6 RNF115 SMAD3 UCHL3 ZBTB16
